Source: Rummagene, which extracts columns of genes from supplementary tables. Genes are given as human symbols even where the study used another organism, and not in the table's order.

Genes (6): TNFRSF17 CD7 CD274 CD33 CD19 MUC1
Column: main.nxml--Antigen_target
Caption: and CD19 (ClinicalTrials.gov: NCT02892695) in leukemia and lymphoma, and BCMA (ClinicalTrials.gov: NCT03940833) for MM (**Table 2**)  Clinical studies with CAR-expressing NK-92 and haNK cellsCD33BCMACD7CD19ErbB2MUC1PD-L1

Paper: PMC8560822
